Paper: PMC6776900
Gene lists read by software from the paper's tables and supplementary files (Rummagene). Names were converted to human gene symbols, whatever the organism studied; row order is not kept.

Column: EMBR-20-e46965-s004.xlsx-PPP_regulatory_list-Table_EV1_List_of_PP2A_regulatory_subunits_used_in_this_study_for_purification_and_identification_of_associated_proteins; EMBR-20-e46965-s003.xlsx-PPP_regulatory_list-Dataset_EV1_List_of_high_confident_interactions_HCIs_associated_with_PP2A_regulatory_subunits_derived_after_data_filteration
Caption: subunits to identify new cellular functions of PP2A complexes. Nine regulatory subunits of PP2A (**Table EV1**)  Table EV1  Click here for additional data file
Genes (9): PPP2R5C, PPP2R2B, PPP2R3B, PPP2R5E, PPP2R3A, PPP2R5A, PPP2R5D, PPP2R2D, PPP2R5B

Column: EMBR-20-e46965-s003.xlsx-PPP_regulatory_list-Unnamed_1
Caption: 0.8, we identified 297 high confident interactions (HCIs) associated with nine PP2A regulatory subunits (**Dataset EV1**)  Dataset EV1  Click here for additional data file
Genes (176): CANX, TMED4, WTIP, OLA1, CCT5, LIMD1, TDRD7, PPP2R2A, CCT7, PPP4C, PPME1, HAT1, PRR14L, CDC45, SET, KPNB1, LRPPRC, EMD, DCAF7, NHSL1, RFC4, REPIN1, PSMA1, PPP2R5D, TDRKH, PGRMC2, SKIC8, SLC25A22, TBL2, SRSF1, SRPRB, VBP1, TSEN15, UFSP2, EEF1B2, LPP, PSMC6, PPP2R5B, PSMA6, AJUBA, RPLP2, IPO7, HSPD1, PSMB4, YME1L1, PPP2R5A, ESYT2, TMX3, RNH1, PSMD2, LBR, PSMD11, PSMC1, TCP1, ARL1, VARS1, ERGIC3, PSMC5, SSBP1, OCIAD1, LRRC1, TMED10, CCT6B, DEPP1, PSMD12, TMEM43, GNAI3, PPP2CA, PPP2R1A, VCP, SEC63, SIK2, PPM1G, CBX3, OGT, LRRC59, PYGB, PSMC2, ALYREF, RPL30, SLC1A5, SSR4, ZCCHC8, RPN1, PSMD14, TSEN34, PSMC3, B3GAT3, RFC3, ATP5F1B, DPYSL2, PSMB5, ATP2A1, RHOT2, RPN2, RPL32, DDOST, TNPO1, ARF4, PTRH2, RBBP4, WDR48, PPP2CB, CCT4, HADHA, DCAF16, STIP1, CCT2, PFDN1, PSMC4, CKAP4, MRS2, MAGED2, CCT3, IPO4, MTREX, RMND1, TECR, MTCL2, VDAC1, UBR5, CDIPT, PFDN2, PSMA2, USP47, PFDN5, CCT6A, CCDC47, ATAD3A, RAB5C, PRDX4, ATP2A2, PABIR1, HNRNPA1L2, PPP2R1B, PPP2R5E, DGKE, MOGS, PABIR2, SKA3, CNN3, MGRN1, TMED1, KANK2, SIRT1, EXD2, CCT8, AFG3L2, ERGIC2, MTCH2, RBBP7, STUB1, PHLPP2, PSMD13, PSMA3, PSMB1, NOP2, TMEM33, RPL5, PSMA4, SLC3A2, PSMD1, HUWE1, PGRMC1, GNAI2, ATP2B1, TIMM50, UNG, CDCA4, RPL35A, CTTN, TMED9, APOD, ITFG1, SLC27A4, ALDH3A2
